Gene lists read by software from the paper's tables and supplementary files (Rummagene). Names were converted to human gene symbols, whatever the organism studied; row order is not kept.

Genes (8): RPS25, RPS26, RPS28, RPS23, RPS21, RPS27, RPS24, RPS29
Column: bmjopen-2023-080160.draft_revisions.pdf-85-Unnamed_0

Paper: PMC10806606
